Paper: PMC6997272
Gene lists read by software from the paper's tables and supplementary files (Rummagene). Names were converted to human gene symbols, whatever the organism studied; row order is not kept.

Column: Table_3.XLS-sheet1-Supplementary_files
Caption: 1,873 genes were identified as DEGs in the before- and after-exercise group (Figure 2B, **Table S3**)  Differentially expressed genes list after exercise  Click here for additional data file
Genes (1616): SNAP25, IGLL1, UBASH3A, FASN, BICDL1, RSAD1, RARG, FGFBP2, XKR3, USP14, EDAR, GATD1, ZMYND12, STAT5A, TTC13, TIMM50, GDPD5, CHD3, PTGS2, RTP5, MTFR2, LANCL1, FSTL3, TNFRSF25, CBX7, CSTF3, SRSF2, SNRNP27, SLC25A26, HSFX1, THEMIS, LRRC4B, ZMYM3, UCP2, ATIC, QTRT1, ANKRD36, CBFA2T3, H3C1, TMEM267, MTA3, EXOSC7, KIAA1614, TGFA, AKAP1, MFGE8, SLC25A48, TRAF3, AGK, KCNIP2, ZNF540, CAMK4, C1orf159, PLN, ZNF549, TPH1, EXTL2, CACNB3, NCDN, ABCA3, SLFN12L, TM6SF1, TLE2, ADIRF, PPFIA3, PCSK1N, PIAS1, COLQ, SPSB1, RPUSD2, TRIM46, DCAF12, PAK4, B4GAT1, CTSW, PIEZO1, KDF1, CACNA1H, CACYBP, PRPF40B, MLC1, P2RX5, PPM1F, PNPO, GZMB, ACP3, SRF, B3GALT2, RPL15, FBXO10, SMARCB1, DNAAF10, HMGXB3, GTF2H4, AMIGO2, CCL28, TMEM203, CCDC28B, DENND3, SPRYD4, EEIG1, IFFO2, P4HA1, AVEN, TIMP2, ZNF765, EID1, KIAA0513, ERMARD, ATAT1, SAMD15, GIMAP7, MTFP1, DCST1, UBE2D4, RNF207, GATB, WNT10B, PEX11B, ALKBH2, ACOT2, FBXL19, CCR4, GOT2, LAIR1, SYK, DENND2B, CREM, UBIAD1, F2R, PPP1R8, GPR155, CD3D, CTLA4, FBLN7, IGFBP2, PEBP1, CXCR6, KDM5A, PPIP5K1, IWS1, MCCC2, FGD4, FXYD7, PLEKHG2, SLC7A1, MAP3K12, TMIGD2, CD248, FARP1, UBE2V1, DDIAS, PRPF19, MDFIC, ANKRD16, SNAP47, LPXN, SUPT3H, ARL4C, STMN1, MRPL37, EEF1E1, EXD3, PPP6R3, CATSPER2, DNAJC19, ACYP1, LBH, KLRK1, PPP1R10, EIF3E, CDR2, AGMAT, CCR7, ZNF25, PSKH1, ZNF337, KCNA3, NMUR1, S100PBP, IL10RB, CBX3, OTUD6A, HEMK2, RASA3, ZNF486, C3orf18, RORC, GP5, MRAP, PTAFR, PRNP, SPIDR, RAB19, ZNF597, FAM171A1, CHST11, ZNF138, ATP8B2, DOCK7, SLC25A23, CTNS, AZIN2, PON2, FRMPD3, ZEB2, LYSMD4, MFSD6, IPO5, HPS6, TECPR2, SLC22A17, XTBD1, ICOS, MRPS16, FOXD4, C11orf42, EPHA1, MTHFR, RPLP0, NUGGC, CCR10, ZNF558, ANKRD35, RPAP1, FLYWCH1, UROS, ZNF575, ARMC2, TSPAN18, SRP68, PHYH, LRRC40, DCHS1, RNF19B, ZNF534, FUT8, PIGK, CATSPERG, NT5C3B, FBXO31, PDGFB, NUCLEOLIN, NAT10, ALDH1B1, RRP7A, CAPN2, ADAM23, CELSR3, CACNA1I, TMC8, IPO13, FKBP3, CCDC25, ABCB8, HECTD2, DHX8, CXCR3, THOC1, CCZ1B, B4GALNT4, ODC1, IMMP1L, CEP19, CES4A, FOXD4L1, NPM1, FBXL8, ZNF880, ST20-MTHFS, MARS2, RPL5, EID2, QDPR, FCRL6, FDX1, TNFSF9, STX2, NPDC1, HMGN5, CFL2, H2AC11, CANT1, KRI1, NONO, BPHL, G0S2, ATP1A3, C8orf33, SIAE, C19orf84, CCT6A, HIP1R, NFE2L2, IL2RB, ARID5B, MAPK7, CYP7B1, LDLR, RWDD1, LY9, DNMT1, SALL2, GLO1, POMGNT2, TC2N, FAM222A, DGCR2, PREX1, OCIAD2, HNRNPA1, DENND2D, WDR86, ERG28, LPAR5, OSBPL5, MRPL3, ILF3, DUSP1, USF3, FASTKD5, RGS16, LMAN1, ATF7IP2, C12orf76, FOXD4L3, ANXA1, HAPSTR1, RFC4, DDX56, DTX4, PPT1, FYN, TLE5, CARF, KLC3, STK25, IFRD2, NOTCH1, ETV2, ARRDC5, CEP250, CAPN15, WBP4, ATP6V1C2, AIMP1, VPS35, SNUPN, ZNF350, TAF9, NAT1, ATN1, SUMF2, HPRT1, PGAP3, DDX54, SIGLEC14, SMDT1, ZNF516, LRRN3, MYO9B, YIPF4, CPSF1, DZIP3, LZTS2, KCTD5, HKDC1, MYBL1, DRAM1, TXLNA, NELL2, KICS2, GZMH, ITPRIPL1, LAT, MDH1, CHEK2, ACER1, SPOCK2, SIX5, RPL10, PTGER4, BMS1, UXS1, LCK, ZNF706, SLC9A1, MLNR, MCC, BTN2A2, H4C3, ZC3H12D, ENOSF1, SCARF1, FBXL16, MAMLD1, ABHD14A, CD3G, PCYT2, PHF20, DYNC2I1, ELL, PRH1, ENO2, MAPKAPK5, PLXNA1, TNNC1, SMARCA2, BST1, ZNF749, CLK1, GALNT9, ACTN3, DUSP7, AGFG2, SLC43A1, PPP5C, RABL2B, NSUN3, NUP43, MOCS2, PRKAR1B, PDIA6, FAM3C, RTN4R, TSPAN17, LRP8, PLEKHG5, EPHX2, IFNAR2, NR2C1, FEM1A, HTR3B, INPP5A, TNFRSF1A, GCC1, KBTBD2, DNAAF5, IL24, TUBG2, TCF3, CDK2, ACVR2B, LMTK3, CPE, SFT2D3, DIS3L2, LMAN2L, PER1, NFE2L1, KLRF1, SPP1, LTV1, P3H4, SLC22A5, TBX6, LETM1, PCTP, TPT1, C16orf95, APBB1, RPL22, CYB5R5, NAT9, CXCL1, RPL11, LIMK2, CHST7, FXN, CDC7, ZNF345, DDOST, CLYBL, SIGLEC10, CARMIL2, ITPR3, RTKN2, RRS1, HTATSF1, SOD2, NUDT10, TOB1, ZRANB2, RPL23A, ORMDL3, LAPTM4B, MLLT11, MAGED1, NSD2, YWHAH, MCOLN2, ADTRP, TRIM58, XPNPEP2, VPS37C, ADORA3, SLC35B3, PKD1, TRAT1, USP6, SH2D3A, C1orf21, POLR3E, RFPL2, EXOG, STARD9, CITED2, SOCS2, MESD, LDLRAP1, METAP2, YWHAB, YIPF2, HPCAL4, ACTR6, PFKFB3, ADGRG1, GOLGA8B, ADAM19, MAP4K1, INPP5D, HYAL1, ARAP3, CNTNAP1, SERPINI1, LMF1, RPL3, LEF1, PRKCQ, FGFRL1, BIVM, KCNJ14, RUSC1, PLEKHG4, ABHD14B, ZC3H12B, TARS2, MRPL9, CCDC88C, RAB42, TNF, KIFC2, ADAMTS10, FANCD2OS, NLE1, RFTN2, TMEM109, FBXO2, TESK1, RUBCNL, GNB5, PTCH2, TMEM9B, YWHAQ, GAPT, TXNL4B, TDRD3, MCUR1, BCR, KCNMB4, ZNF333, NEDD9, RASSF4, HNRNPA0, SSBP2, SMYD5, CLCF1, THEM6, KAZN, RAB29, MYO1E, INTS14, LTBP3, RIC3, SEC61A1, MPZL3, MPZL1, GALT, MSANTD3, PARP6, ANKRD26, CD28, SLC27A4, DHODH, EARS2, PGGT1B, TCF7, TOP6BL, MDGA1, VARS2, RHOF, CSPP1, CHTF8, TRIM61, PDCD2, LIM2, FKTN, NR1D1, PPP2R2B, ATP13A2, NLRP3, DEPDC1B, ZNF548, RAB11FIP5, NUP42, PLD2, SEC14L2, XCL2, DPY19L4, UBQLN4, OLIG2, IER3IP1, NSDHL, HSPA8, ALCAM, SAMD3, NUP85, TMEM229B, DHCR24, XBP1, LIX1, RPL14, MAT2A, ITGAM, POLD2, SIRPG, CAD, ZC2HC1A, ZSCAN9, NFIC, AMH, MGST3, RPA1, SORD, MFN2, TMSB15B, HEXA, DNAJA3, GDI2, UTP4, ZNF106, PWP2, RNF26, NOCT, SARDH, ITGB3, COL5A3, IARS2, ADAMTS1, NOL6, BDH2, ACTR1B, SOCS3, ACSL6, ZFR2, ZKSCAN4, STMN3, PSRC1, ZNG1E, C21orf58, SNRPF, CD40LG, ADGRB2, PXMP4, PDCD1, GTF2H3, NIPA1, EXOSC2, ARV1, GPRC5D, ANKRD11, POLR2H, MAPK11, OGFRL1, MLLT6, TRAF1, ABCB7, POU6F1, TTI2, C10orf95, METTL23, MAMSTR, ADCY3, SRSF11, SORBS3, COL6A2, POMT2, ZC3H15, KCNJ2, PTPN7, DPP4, ST8SIA1, ATP6V1B2, SNX7, TKFC, SIT1, ELOVL6, BYSL, TLE3, PLCB2, CD3E, PNPLA1, ZCCHC18, IL23A, USP19, AXIN2, EZR, SPN, CD1E, CCR8, ZNF22, SIRPA, ABLIM1, SEH1L, RBM8A, HERPUD1, FLT4, RAN, CDK15, IQCE, RTL6, RNF216, B3GNT9, CARMIL3, CCSER1, VIPR1, RBBP7, MPZL2, ARL2BP, CD5, OR10G2, GPATCH1, CLEC4A, ATG7, KIAA0040, ERGIC2, PDK1, DDHD2, HABP4, TMEM50B, IGSF9B, CSNK2A2, PHACTR4, HPS4, ZNF529, NDUFAF4, SLC29A2, SYTL2, ZNF556, CRB3, EHBP1L1, YPEL1, GATA3, TNFRSF10C, SLC25A15, CCNH, KDM7A, FKBP1A, MFSD6L, PNPLA7, ZNF23, CD247, SLC39A8, SLC19A1, CLSTN1, TMEM177, DDIT4, PFKP, PHGDH, NLGN3, GRAMD2B, CHMP7, RUNX3, MANBA, ADAMTSL5, CHCHD7, RABL2A, HOPX, MUC1, RALGDS, WASF2, PRPS1, PPP1R3E, SLC25A37, RASSF2, CHIC2, MXRA8, EBNA1BP2, LCOR, IL18RAP, KLHL21, RGMB, TK2, GPR132, MELK, THOP1, NIT2, UPF1, ATP5MC1, ORAI2, PGM2, NOXO1, KCTD17, ACTL6A, PIK3CD, CEP70, KLHL26, TMEM143, FAM131B, ITM2A, PELP1, POLR1G, CD7, IFNAR1, FASLG, ACP1, EPOP, DMAC1, ABLIM2, WNT7A, METTL2B, SMYD2, POLR2D, RIPOR1, CD8B, HAPLN3, AIFM2, PLG, STXBP6, PLEKHO2, KCNE3, MPV17, EEF1A1, NOG, PKN3, ICMT, ADGRL1, RPAP2, MRPS35, GSTT1, ZNF324B, ITGB4, NMNAT1, TRIAP1, PPIA, CSTPP1, GPALPP1, MTRES1, USP21, SIRT5, SPAG8, SH2B1, KLF12, ZNF419, ODF2, TSTD3P, CSRP1, TCEAL1, ITGB7, TRAF5, VSIG1, ERBB2, TBX21, CACNA2D2, ZNHIT6, PHACTR3, SETMAR, PIGP, CCR5, LTA, SHF, ALG8, RSRP1, MACROH2A2, NUDCD2, NOP56, SYBU, LIG1, KCTD11, ZMYND19, PEX26, ZNF48, PNMA1, DSE, BMP1, HARS1, EI24, RXRA, ACTMAP, ABCC5, MYO1H, ETS1, PLCG1, SEMA4D, RPTOR, MBD4, GPRASP1, SOAT2, MED24, RPUSD4, CIAPIN1, DDX11, TCEA3, ECI2, SCART1, MUL1, EIF4B, TCAIM, LDOC1, BCL9L, GMIP, DOCK9, ADSL, CASTOR2, GEMIN8, FNDC9, TTC9C, MAFG, GIMAP1-GIMAP5, PPP1R3B, RAB3D, TTC31, ALG10B, OSBPL7, CBY3, ACAD11, EMG1, THEM4, MXRA7, ZNF76, SPON2, ANO9, ZNF550, TAS1R1, CHN1, IP6K1, GPX7, GSTM3, THAP12, NLGN2, TMEM220, BLMH, CYCS, CHIC1, RBM3, DUSP8, ABL1, DERA, IL1B, KLHL35, FLT3LG, CLN8, SLC25A53, SLC25A35, GIPC1, CDK1, CEP63, PODN, BCL11B, NCALD, ATG9B, IFNGR1, TARP, TSPOAP1, FOS, SLC41A1, RMDN3, NOP58, PROB1, MAGEE1, CD52, PNP, YARS1, IFT52, GEMIN4, HRK, LTBP4, NSUN2, LIMS2, FNDC11, IL27RA, C1orf216, SMIM1, UBL4A, SAP30L, ABCC10, ADH5, TCTN3, TAF6L, BAIAP2L2, ZFP41, RPSA2, ZFYVE28, ANXA2R, PIANP, TIMCC, COP1, MOGS, CD27, RBM33, APBB1IP, LENG8, TOR4A, SUPT7L, ARF6, PELI3, CNKSR1, BTG2, PCBP4, TSPAN9, ADA, DRC2, CARNS1, PHF6, LRATD2, GPR15, PKIA, RGS9BP, LPAR6, CD300LB, C17orf107, NEFL, NMT2, TSEN54, ANK3, KIF9, NAA40, USP5, FCMR, ZNF280B, CAMKK2, TMEM204, RANBP1, IL6R, FAM184B, IL20RB, FUBP1, NCR3, ETF1, APOOL, TTC39C, CHRM3, PRPH2, NOL9, TPMT, EEF1B2, PIK3C3, ABCF2, C12orf75, WDSUB1, FBXO44, ATP6V1C1, PAN2, PIH1D2, LETMD1, ARMCX5, TIGAR, RCAN3, REXO4, NUF2, ANAPC16, MRM1, HCAR2, ZBTB3, MED9, PITRM1, TYK2, TCERG1, SPRYD7, XKRX, NPTX1, GZMA, CISH, LEP, SMS, B3GAT1, GORASP2, MSTO1, KLHL3, FBXO32, SUMO3, GGNBP2, TCF7L2, RBM15B, MORF4L1, PRSS23, IDNK, SLC26A11, MYO1C, KIF18B, ARL4A, PDZD4, KLRC1, ZNF710, ANGPT2, RPS8, PPIE, ST6GALNAC1, TNFRSF8, ST6GALNAC6, KLC2, RAP1GDS1, HNRNPDL, SEMA4C, NXF3, MTMR1, TLR9, PAICS, ID2, NUP210, LSS, ITK, ULK3, NTPCR, HNF1A, TMEM254, SLC35G5, VENTX, TRAPPC2B, AGAP2, NEK6, PABIR2, DLG4, ATG4C, CHPT1, CREB5, SYNGAP1, PLAU, CHI3L2, RAB11FIP4, GNAZ, CMKLR1, PEX14, ACSS1, ARRB1, EPHB1, ATXN2, IL2RA, POLE3, DGKA, TMEM41A, DMTN, COX16, TSPAN5, ACAA2, SLAMF6, TRMT13, TTC4, SNRPN, PGRMC2, DNAJB9, HDAC4, AK1, CROT, AP5S1, HCAR3, TMEM106C, IKBKE, MYC, PRIM1, PNMA3, KIF13B, UBE2G2, SUPV3L1, COX10, TBCD, CDC25B, FAM78A, S100Z, ZNF133, UBE2C, CARD11, CYTIP, FZD6, SMG7, ZNF500, TTC39B, FAM24B, PCSK7, CDC23, TRIB1, USHBP1, FAM219B, UBE2D2, MCM3, ANXA6, TNFRSF18, PRSS8, CD8A, RBFA, BIN1, CHAF1B, HOOK1, MCTS2, IKZF3, RIOX1, FXR2, ARL17A, INF2, HEMK1, SLC7A11, CWC22, PAFAH1B1, PADI2, RHOB, NPTXR, RBM17, GPR107, PLEKHB1, KRT72, RUSF1, MRTO4, DESI1, RALA, BCORL1, PLXDC1, COQ6, CMTM1, RPS4X, PAPLN, TIMM23, MAP3K8, DKK3, COMMD7, GRAP, CCDC180, TSEN2, ZNF239, ASIC3, RWDD2A, ANKS6, PCED1B, ZNF382, TTC12, CFAP92, PRKRA, ALDH18A1, CERCAM, FAM120AOS, ZC3H18, PPM1H, SKAP1, DPH5, PITPNM2, C20orf96, CHPF, APOBEC3H, AK3, POU5F1, SLC25A38, PRF1, ABR, SLFN14, LRRC41, CCL5, ABCA7, BEST4, ESS2, SAMD10, ZNF573, CENPK, ZDHHC8, MRI1, KREMEN1, RCN2, USP22, EEF1AKMT2, MBNL3, TESPA1, PHC1, SEC31B, BOD1L2, BCL10, SERPINH1, IVD, MGST1, TM2D3, HDHD2, GDF9, DCAKD, CARS1, TTC16, IMP4, CUL4A, COPS8, FCGBP, MMAB, GOLGA8A, AK5, SLC16A13, HOXB3, UBXN8, DSC1, DCAF13, PASK, ZNF574, BTN2A1, CARMIL1, ZNF410, CAP1, CCDC51, MYO19, C2orf92, MAGEH1, RCSD1, KRT73, CRISPLD2, ZNF512, PHRF1, MED6, RACK1, MAP4, HAUS5, TSHZ2, ANKRD13B, MRPS30, BEND5, SCMH1, SEMA4B, POMGNT1, LRFN3, SOX8, MRPL46, OTUD3, AQP3, SLC25A45, PPP1R3F, RASGRF2, LIPA, GOLGA7B, DDX19B, DDX1, ADM2, SPATS2, TRMT2B, SARS2, FLII, ATP10A, RPS23, TAF1C, HNRNPA1L2, HARS2, RPL10A, ZDHHC9, AFG2B, MMP14, TTC14, GCM1, NDUFS4, NDUFA5, GPD1L, SBNO2, ZC4H2, CYP4V2, CPQ, SPTAN1, PCID2, ZNF789, NFXL1, SLC18A2, PTPN9, CDK20, RNF123, CNOT12, TM4SF1, YAF2, SIGMAR1, SBK1, TAS2R50, RBM19, TULP3, MTUS1, RTL8A, FXYD2, MRPL18, EEF1G, ZNF195, ASB1, KTI12, PARP3, F11R, POLR3B, GZMK, POLR1B, RAB22A, DNAH17, SYT15, GRWD1, TOMM5, LLGL2, CCND2, MCF2L, EIF2D, LOC728743, TMEM263, SLC1A7, AMDHD1, OPTN, VSIG4, HADH, SSBP3, DGCR8, RPS20, RAB15, ATXN1, RPL4, MORC2, LGALS3, CIMAP2, NUCKS1, TBL1XR1, AAR2, ECD, ADAT2, ATP1A1, KRCC1, MECR, FBF1, SEC14L1, URI1, MKRN1, PRKG2, CNOT2, SDAD1, CCT2, CASQ1, NSUN6, INTS5, KATNBL1, CUTC, ITFG1, TLK2, GGH, LRRC8A, DNAAF2, NLRC4, ITGA3, HTR6, ZNF283, HSBP1L1, SPIN3, DOK3, DVL2, ITGA1, COQ10A, TRABD2A, VN1R1, SLC38A5, ALS2CL, SEMA4A, CD6, PIGU, KLRB1, PVRIG, PDIA4, GP6, RAB11FIP3, MRPS25, DDX51, NLRC3, ZNF683, KCNC3, NDST1, ZNF664, XYLT2, ZNF75D, HIVEP3, TMEM120B, SRSF5, MEN1, TNFRSF4, WDR76, UBFD1, RBBP5, GIMAP1, IVNS1ABP, VPS52, ZNF707, GRAP2, POLR2A, CISD3, TNFRSF10B, AMIGO1, H2AC17, TRMT61A, DOLK, KLRG1, R3HCC1L, KLF9, SPECC1, KIAA1671, CKS1B, EHD1, FBLN5, PLIN4, OSBPL3, TOPORS, PLCG2, SLC5A10, FZR1, MAML1, MVK, DNAJB1, BOD1, MAF, WNT1, VAMP1, ZBTB7C, ANPEP, TPD52, KAT2A, LDHB, PAK1, EVL, FAM153A, ST3GAL2, SHPK, ENO3, ROM1, WARS2, TSEN15, MAL, HILPDA, ZBTB25, BDH1, RNF157, WDR59, DEF8, SLC29A3, CALM1, ARMH2, SLC5A6, SIGLEC5, SLC16A11, HECTD3, CCNI2, HEATR3, PDGFRB, DNAJC5, MOCS1, AEN, BEX3, RBMX, ZFP36, NDEL1, FAHD1, RCCD1, NCOA5, ACBD4, BCL2, SLAMF1, CDKN2C, ANKRD36B, RRP1B, CDCA4, CHST2, ARHGEF2, SLC39A14, GLMN, PAFAH1B2, TRIM25, HRH3, SRGAP3, SIRAL2, TRIM17, NBEAL2, OBSCN, TNFSF14, SNRPA, ITGA10, CD2, CD96, ELOVL4, NAAA, TRIM65, APOLD1, CSNK1E, CXCL8, CALR, SUSD4, NSMF, AUTS2, NSA2, FAM167B, TACR2, PI16, SLC41A3, PUM3, ZAP70, PLEKHF1, CLEC2D, CHD1L, TTC3, CMPK1, EBF4, NBPF3, NOP16, PRPS1L1, C11orf24, LYRM4, EXOSC8, TNK1, SRSF7, POLRMT, FHIP2B, ATP6V0E2, IL7R, SMPD4, MC1R, DPH2, ZC3H7B, ZNF750, EEF2, DNHD1, SOX15, UQCC1

Column: Table_4.DOC-0-Gene
Caption: TRAF3 after exercise were confirmed by RT-qPCR in a separate validation cohort (group 2) (**Table S4**)  Validation of selected genes' expression in an independent cohort by RT-qPCR  Click here for additional data file
Genes (8): TRAF3, CD3E, FOS, TNFRSF18, ODC1, ZAP70, OGFRL1, GRAP2
